Source: Rummagene, which extracts columns of genes from supplementary tables. Genes are given as human symbols even where the study used another organism, and not in the table's order.

Genes (42): HERC2, DYNC2H1, LRP2, DNAH11, ADGRV1, SACS, SYNE1, NEB, TG, COL6A3, FREM2, FRAS1, FLG, FAT4, BRCA2, ANK3, ABCA4, SYNE2, TTN, CUBN, DNAH5, HSPG2, PCNT, RYR1, HMCN1, RP1L1, VPS13B, CDH23, ASPM, COL7A1, RNF213, PKD1, APOB, VWF, USH2A, MUC5B, LAMA2, MYO15A, ZFHX3, LAMA3, ALMS1, DST
Column: 12920_2014_64_MOESM5_ESM.txt--Overlap
Caption: methodology provides a comparable dN/dS ratios to the ratios reported previously [31] (Additional file **5**)  Additional file 5: Table S5.: A table showing a comparison of dN/dS ratio between the values we reported with our calculation (see manuscript for methodology), versus a previously published result of a gene set (refer to reference [31] in the manuscript). The results between the two methodologies were highly consistent. (TXT 269 bytes)

Genes (100): LAMA3, TACC2, OBSCN, COL6A3, MYO15A, MDN1, SPTBN5, DNAH9, PKHD1, APOB, FLG, BRCA2, FREM2, STAB2, AHNAK, DST, CDH23, CUBN, LAMA2, EPPK1, RP1L1, FAT2, FCGBP, VPS13D, CSMD1, ASPM, XIRP2, DNAH17, PKHD1L1, TEP1, MUC2, AHNAK2, TG, MYOM2, PCNT, MUC16, PCLO, ADGRV1, PLEC, FBN3, MACF1, HRNR, RYR1, STAB1, FAT1, AKAP13, DNAH2, CELSR1, DNAH11, MUC5B, CMYA5, FAT4, MKI67, PDE4DIP, UTRN, FRAS1, HERC2, ALMS1, SYNE1, DNAH3, LAMA5, MUC17, ZFHX3, VPS13C, DYNC2H1, NEB, RYR3, LAMA1, KMT2D, HELZ2, SYNE2, FAT3, ABCA13, DNAH10, BSN, PKD1L1, TTN, SRRM2, ABCA4, RNF213, COL7A1, HMCN1, SACS, ABCA7, DNAH8, VWF, PKD1, DNAH5, DNAH1, DNAH7, LRP1B, KMT2C, LRP2, LRP1, HSPG2, USH2A, UBR4, ZAN, ANK3, VPS13B
Column: 12920_2014_64_MOESM4_ESM.txt--FLAGS
Caption: resources. The first list of disease-associated genes was downloaded from OMIM website on March 201**4**  Additional file 4: Table S2.: There are two lists in this table. The first is a list of genes that overlapped between FLAGS vs. OMIM (Table S2A), and the second is a list of genes that overlapped between FLAGS vs. HGMD (Table S2B). (TXT 220 KB)

Genes (281): BAG3, SLC52A3, MVK, RAB33B, MYBPC1, TMEM38B, PDGFRB, RTN2, WDR62, ABCA4, CTC1, DPAGT1, LRBA, WDR19, MTO1, NOTCH2, HDAC8, CAV1, SLC52A2, STAT1, ATP1A3, PIGL, RIPK4, KIF1A, PFN1, MTOR, SPR, FGD1, GNAL, ST3GAL5, KCNQ2, MFF, EXOC4, NIN, EXPH5, TGM6, DHDDS, REEP1, MPV17, CYP24A1, UBE3B, PRRT2, RP1, ASPM, FARS2, PLCB4, IL10RA, ACTG1, PLA2G4A, OFD1, ABCC9, ZBTB24, DNAJC6, SMARCE1, MTFMT, SDCCAG8, GATA4, NSUN2, KLHL3, APOE, PKHD1, AAGAB, CCDC78, DNAJB6, ADCY5, TECPR2, CD59, ARID1A, TCF4, CASK, ALG8, CSF1R, NCSTN, TRPV3, PIK3CA, SMARCA2, GLB1, BANF1, SLC16A2, MAFB, HPSE2, FUS, SLC29A3, POLR3A, EZH2, USH1C, POC1A, RP1L1, KIF11, LZTFL1, TFG, SNRNP200, KAT6B, GBE1, ANO3, AGK, EVC2, GPSM2, WDR35, MCM4, DHODH, TRAPPC9, CLIC2, ACTB, KIF22, SERAC1, ABCD4, PLA2G5, KIF7, XRCC2, SLCO2A1, ACO2, GRM1, RAD51, PGM1, PSMC3IP, VPS35, CDHR1, DNMT1, PRPH2, DYNC1H1, SLC6A3, TSPEAR, DGKE, DES, UBQLN2, CIZ1, SRP72, KCND3, PTH1R, PIK3R2, GATA1, LTBP2, BSCL2, SMARCB1, BLOC1S6, AKT1, ALG13, PLCG2, PACS1, UPF3B, NDUFB3, NDUFS8, AARS2, RMND1, EPS8L3, CACNA1S, EFHC1, DLX5, KCNJ13, CEP152, UQCRC2, C19orf12, HSD17B4, POMGNT2, HERC2, HOXC13, WDR45, TK2, TGFB2, ROGDI, ACAD9, NNT, CYP26C1, SMAD4, FLNC, SETBP1, TECR, GRN, SKI, RSPH9, COL14A1, FAN1, ATP2B3, AKT3, POLR3B, PRKCG, SUCLA2, KCTD7, TTN, ASAH1, DHTKD1, SLC5A7, ODAD1, FADD, CD27, ST3GAL3, MTRFR, CPLANE1, COCH, LRIT3, PTPRC, FLVCR2, CUL7, SLX4, CEP135, TREM2, EFTUD2, CLN6, AFG3L2, ACTG2, HYDIN, VPS13A, KCNT1, RBM10, CCDC8, ADK, CHST8, BPNT2, PIEZO1, FA2H, ELOVL4, CAPN3, DDOST, SLC26A3, ARHGAP31, DST, SACS, EXOSC3, SNAP29, KCNJ11, GNAI3, ZNF141, FAM20A, IFITM5, SPG11, MASP1, PIGA, ANGPTL3, AP4E1, CCDC88C, TRPV4, GPR179, SORL1, VCP, SOD1, NMNAT1, AP4S1, MYOC, LARS1, IDH1, CYP1B1, GATAD1, UVSSA, SLC40A1, ARID1B, CUL3, GCDH, PIGV, TMEM231, PIGO, CARD14, DNAJC5, CRB1, DDX11, LOXHD1, AP4B1, PDE4D, PNPT1, KMT2D, BOLA3, SF3B4, DGAT1, KMT2A, MPL, RYR1, SMARCA4, TCTN3, AIFM1, IGSF1, MEGF10, DNAAF5, LMNA, GUCY2C, INPPL1, ATP13A2, SRCAP, RBP4, THRA, CYP4V2, LHCGR
Column: 12920_2014_64_MOESM4_ESM.txt--WES

Genes (37): LRP2, RP1L1, FREM2, LAMA1, COL7A1, USH2A, PCNT, ANK3, BRCA2, COL6A3, HERC2, APOB, LAMA3, ASPM, PKD1, LAMA2, DNAH5, MYO15A, TTN, FLG, TG, DST, PLEC, SYNE1, PKHD1, VPS13B, CDH23, RYR1, NEB, FRAS1, ADGRV1, CUBN, VWF, SACS, HSPG2, ABCA4, DYNC2H1
Column: 12920_2014_64_MOESM6_ESM.txt--Overlap
Caption: with Vioplot package. The input files to the analyses are available in Additional file **6**  Additional file 6: Table S9.: This table shows the two input files that were fed into R for statistical analyses. In the table, the attributes for each gene used in the analysis were described (dN/dS ratio, gene length, # of MeSH terms, # of HPO terms, # of paralogs for table S9A, and # of pathogenic mutations from HGMD for table S9B). (TXT 237 bytes)

Genes (26): SRPX2, ZDHHC15, IGBP1, KLF8, MAOA, ATP6AP2, SHROOM4, FRMPD4, NLGN3, RPL10, AGTR2, CNKSR2, ARHGEF6, ZNF674, NAA10, MAGT1, SYN1, ZNF81, HUWE1, NEXMIF, ZCCHC12, CLIC2, CCDC22, PTCHD1, ZNF41, HCFC1
Column: 12920_2014_64_MOESM8_ESM.txt--Gene
Caption: of metabolism (comprising of 150 whole exomes and 13 whole genomes; http://www.tidebc.org; Additional file **8**)  Additional file 8: Text S4.: This section provides a description of the TIDE-BC project. (TXT 692 bytes)

Paper: PMC4267152
